Gene lists read by software from the paper's tables and supplementary files (Rummagene). Names were converted to human gene symbols, whatever the organism studied; row order is not kept.

Genes (15): NR4A1 RGS2 FOSB BTG2 ATF3 PTGS2 FOS GADD45G HSPA1A EGR4 NPAS4 JUNB CCN1 EGR2 CCL3
Column: 12868_2023_Article_775.nxml--Young_male_mice
Caption: In male mice, we found 6**1**  Top 15 differentially expressed genes (FDR < 0.25) between the infarcted hemisphere and the contralateral healthy hemisphere 2 h after cerebral ischemia induction. Genes that are differentially expressed in all the groups of animals are highlighted in bold. FDR: false discovery rate; logFC: Logarithmic fold changeSYMBOLNPAS4CCL3FOSIL1APTGS2FOSBDUSP6HSPA1AJUNCCL4FKBP11GM9958NR4A1CCRL2CCN1

Genes (15): FOS DUSP6 PTGS2 NPAS4 CCL3 ATF3 RND3 GADD45G GALNT12 ADAMTS1 FOSB CCN1 CCRL2 NR4A1 RGS1
Column: 12868_2023_Article_775.nxml--Unnamed_4

Genes (15): IER2 DUSP6 THBS1 GADD45G JUN HSPA1A NPAS4 CCL3 NR4A1 EGR4 AKAP12 RGS2 FOSB CCN1 FOS
Column: 12868_2023_Article_775.nxml--Unnamed_8

Genes (14): NR4A1 CCL3 NPAS4 FOSB CCRL2 HSPA1A FKBP11 CCN1 PTGS2 FOS DUSP6 JUN IL1A CCL4
Column: 12868_2023_Article_775.nxml--Unnamed_12

Paper: PMC9881265
